Paper: PMC6854708 (part 6 of 17)
Source: Rummagene, which extracts columns of genes from supplementary tables. Genes are given as human symbols even where the study used another organism, and not in the table's order.

Column: 12920_2019_586_MOESM8_ESM.xlsx-gene_by_patient-Unnamed_351
Caption: different sizes of differentially expressed genes for different patients (Fig. 4a and Additional file **8**)  Additional file 8: Table S7. IDASeq analysis
Genes (11): IGFBP2, ISYNA1, GLIPR1, IFITM10, MACC1, SYNPO2, RETREG1, MYCT1, MICALL2, HCN3, ZNF525

Column: 12920_2019_586_MOESM8_ESM.xlsx-gene_by_patient-Unnamed_352
Caption: different sizes of differentially expressed genes for different patients (Fig. 4a and Additional file **8**)  Additional file 8: Table S7. IDASeq analysis
Genes (11): CLDN14, SCUBE2, CXCL6, LSAMP, CCDC69, ENPP5, HID1, SLC22A1, RCSD1, SLC25A47, PCDHGA5

Column: 12920_2019_586_MOESM8_ESM.xlsx-gene_by_patient-Unnamed_353
Caption: different sizes of differentially expressed genes for different patients (Fig. 4a and Additional file **8**)  Additional file 8: Table S7. IDASeq analysis
Genes (11): SOAT2, DACT1, B3GALT5, SHMT1, GFOD1, TNIK, SLC6A1, SEPTIN6, SLC5A12, WDR62, LIPG

Column: 12920_2019_586_MOESM8_ESM.xlsx-gene_by_patient-Unnamed_354
Caption: different sizes of differentially expressed genes for different patients (Fig. 4a and Additional file **8**)  Additional file 8: Table S7. IDASeq analysis
Genes (11): FADS3, NCKAP1L, NLGN4X, ST6GAL2, GUCY1B1, YPEL2, LAMA2, DNAH7, SCG5, SLC51B, JAK3

Column: 12920_2019_586_MOESM8_ESM.xlsx-gene_by_patient-Unnamed_355
Caption: different sizes of differentially expressed genes for different patients (Fig. 4a and Additional file **8**)  Additional file 8: Table S7. IDASeq analysis
Genes (11): ANXA5, PLAU, PRSS23, ZCRB1, NCKAP1L, HOXB7, TRIM22, SGCA, GP2, SLC7A2, ALG5

Column: 12920_2019_586_MOESM8_ESM.xlsx-gene_by_patient-Unnamed_356
Caption: different sizes of differentially expressed genes for different patients (Fig. 4a and Additional file **8**)  Additional file 8: Table S7. IDASeq analysis
Genes (11): LARP6, SCIN, HIC1, NCCRP1, FETUB, SYNE1, OAS2, PROC, VSIG1, CNTN4, CCDC198

Column: 12920_2019_586_MOESM8_ESM.xlsx-gene_by_patient-Unnamed_357
Caption: different sizes of differentially expressed genes for different patients (Fig. 4a and Additional file **8**)  Additional file 8: Table S7. IDASeq analysis
Genes (11): IPMK, RNF43, B3GNT3, FILIP1L, LRRC15, SKAP1, PALLD, ADH4, LAIR1, SCML1, CYBRD1

Column: 12920_2019_586_MOESM8_ESM.xlsx-gene_by_patient-Unnamed_358
Caption: different sizes of differentially expressed genes for different patients (Fig. 4a and Additional file **8**)  Additional file 8: Table S7. IDASeq analysis
Genes (11): SLC8A1, XAGE1B, TPPP, DIAPH3, MACIR, LSAMP, NEBL, G0S2, KIFAP3, EBAG9, LEPR

Column: 12920_2019_586_MOESM8_ESM.xlsx-gene_by_patient-Unnamed_359
Caption: different sizes of differentially expressed genes for different patients (Fig. 4a and Additional file **8**)  Additional file 8: Table S7. IDASeq analysis
Genes (10): ACACB, TINAGL1, SLC17A1, RHOBTB1, PTPN14, EDNRA, RPL12, PLCB2, CKAP2, ZDHHC2

Column: 12920_2019_586_MOESM8_ESM.xlsx-gene_by_patient-Unnamed_360
Caption: different sizes of differentially expressed genes for different patients (Fig. 4a and Additional file **8**)  Additional file 8: Table S7. IDASeq analysis
Genes (10): DNAJB4, ARHGAP15, ZNF429, HCAR3, NPFFR2, TYROBP, TIGD2, HSD17B2, HOXB6, RAB29

Column: 12920_2019_586_MOESM8_ESM.xlsx-gene_by_patient-Unnamed_361
Caption: different sizes of differentially expressed genes for different patients (Fig. 4a and Additional file **8**)  Additional file 8: Table S7. IDASeq analysis
Genes (11): FGF12, UGT2B11, SLC25A45, GTF3A, SULF2, IL1RAP, TSC22D3, LRPAP1, SH3BGRL, EPHX1, CENPN

Column: 12920_2019_586_MOESM8_ESM.xlsx-gene_by_patient-Unnamed_362
Caption: different sizes of differentially expressed genes for different patients (Fig. 4a and Additional file **8**)  Additional file 8: Table S7. IDASeq analysis
Genes (11): RBP1, SLC17A2, TRAF5, EBP, VTCN1, SRD5A1, KANSL1L, S100A11, ANXA1, SHOX2, ADAMTS13

Column: 12920_2019_586_MOESM8_ESM.xlsx-gene_by_patient-Unnamed_363
Caption: different sizes of differentially expressed genes for different patients (Fig. 4a and Additional file **8**)  Additional file 8: Table S7. IDASeq analysis
Genes (11): CENATAC, AIF1, LIPG, SYNM, APOA2, ESR1, ACSS3, PKN3, ZMAT2, LIPH, GABRA2

Column: 12920_2019_586_MOESM8_ESM.xlsx-gene_by_patient-Unnamed_364
Caption: different sizes of differentially expressed genes for different patients (Fig. 4a and Additional file **8**)  Additional file 8: Table S7. IDASeq analysis
Genes (10): SIK2, GXYLT2, PLLP, C6orf141, PPM1E, ENPEP, CERKL, CAV2, PLEKHG6, CR1

Column: 12920_2019_586_MOESM8_ESM.xlsx-gene_by_patient-Unnamed_365
Caption: different sizes of differentially expressed genes for different patients (Fig. 4a and Additional file **8**)  Additional file 8: Table S7. IDASeq analysis
Genes (11): CPED1, ANKRD18B, SULT1C2, NDUFAF2, ABI3BP, DMKN, INAVA, ITIH1, SIAH2, CTNNA2, GPR37

Column: 12920_2019_586_MOESM8_ESM.xlsx-gene_by_patient-Unnamed_366
Caption: different sizes of differentially expressed genes for different patients (Fig. 4a and Additional file **8**)  Additional file 8: Table S7. IDASeq analysis
Genes (11): KIF12, ACMSD, DNMT3B, NHS, PLAT, UGT2A3, SLC30A2, HP, CAV1, TEK, PAM

Column: 12920_2019_586_MOESM8_ESM.xlsx-gene_by_patient-Unnamed_367
Caption: different sizes of differentially expressed genes for different patients (Fig. 4a and Additional file **8**)  Additional file 8: Table S7. IDASeq analysis
Genes (11): FLT4, GNAO1, SPEF2, PRSS35, MGP, ARL8A, PLBD1, OSTM1, RNF112, JUN, ZFY

Column: 12920_2019_586_MOESM8_ESM.xlsx-gene_by_patient-Unnamed_368
Caption: different sizes of differentially expressed genes for different patients (Fig. 4a and Additional file **8**)  Additional file 8: Table S7. IDASeq analysis
Genes (11): CLEC2D, JAZF1, SH2D3A, LRRK1, INHBB, ANXA13, NDUFS6, USPL1, E2F7, FLNC, SGO1

Column: 12920_2019_586_MOESM8_ESM.xlsx-gene_by_patient-Unnamed_369
Caption: different sizes of differentially expressed genes for different patients (Fig. 4a and Additional file **8**)  Additional file 8: Table S7. IDASeq analysis
Genes (11): PAQR9, PHLDB1, CDC42EP3, COMP, TMEM200C, PCDHAC1, HSD17B8, SLC30A2, SMYD3, ETS2, CCDC198

Column: 12920_2019_586_MOESM8_ESM.xlsx-gene_by_patient-Unnamed_370
Caption: different sizes of differentially expressed genes for different patients (Fig. 4a and Additional file **8**)  Additional file 8: Table S7. IDASeq analysis
Genes (9): EPB41L4A, DOCK2, BMPER, ELF1, CDH13, SFRP4, HAL, PGBD5, PDGFRB

Column: 12920_2019_586_MOESM8_ESM.xlsx-gene_by_patient-Unnamed_371
Caption: different sizes of differentially expressed genes for different patients (Fig. 4a and Additional file **8**)  Additional file 8: Table S7. IDASeq analysis
Genes (11): NUP210, CALCRL, CCDC8, ZNF334, NUDT4, EML1, HAPLN1, PPP1R13L, PLAAT4, CFI, SMIM22

Column: 12920_2019_586_MOESM8_ESM.xlsx-gene_by_patient-Unnamed_372
Caption: different sizes of differentially expressed genes for different patients (Fig. 4a and Additional file **8**)  Additional file 8: Table S7. IDASeq analysis
Genes (11): PRRX1, COL15A1, ITIH3, PPP1R15A, CLCN5, DKK2, GPRIN3, TMOD2, HGFAC, CREB5, DERL1

Column: 12920_2019_586_MOESM8_ESM.xlsx-gene_by_patient-Unnamed_373
Caption: different sizes of differentially expressed genes for different patients (Fig. 4a and Additional file **8**)  Additional file 8: Table S7. IDASeq analysis
Genes (11): IL7R, P3H4, FMO3, ETS1, PCDHGA8, DCHS1, TIGIT, CD1E, KMO, CDH1, GASK1A

Column: 12920_2019_586_MOESM8_ESM.xlsx-gene_by_patient-Unnamed_374
Caption: different sizes of differentially expressed genes for different patients (Fig. 4a and Additional file **8**)  Additional file 8: Table S7. IDASeq analysis
Genes (11): SCN2B, UPK3A, TET1, UNC13D, SLC22A23, CLDN3, BCL6B, LDHB, CCDC170, ARHGEF25, ICA1

Column: 12920_2019_586_MOESM8_ESM.xlsx-gene_by_patient-Unnamed_375
Caption: different sizes of differentially expressed genes for different patients (Fig. 4a and Additional file **8**)  Additional file 8: Table S7. IDASeq analysis
Genes (11): TACSTD2, ITGB2, C14orf132, ZNF107, PFKP, CPM, ACSM2B, LCP1, LGALS1, CD40, AKAP7

Column: 12920_2019_586_MOESM8_ESM.xlsx-gene_by_patient-Unnamed_376
Caption: different sizes of differentially expressed genes for different patients (Fig. 4a and Additional file **8**)  Additional file 8: Table S7. IDASeq analysis
Genes (11): NUDT15, SLC37A4, HLA-DRB1, LYAR, SLC4A3, SPN, NXN, PAGE5, MARK1, PPP4R4, PPM1K

Column: 12920_2019_586_MOESM8_ESM.xlsx-gene_by_patient-Unnamed_377
Caption: different sizes of differentially expressed genes for different patients (Fig. 4a and Additional file **8**)  Additional file 8: Table S7. IDASeq analysis
Genes (11): CACNA1D, CTHRC1, ASRGL1, RBP4, KCNH7, COL16A1, ECHS1, TNC, CPXM2, CNTFR, KRT7

Column: 12920_2019_586_MOESM8_ESM.xlsx-gene_by_patient-Unnamed_378
Caption: different sizes of differentially expressed genes for different patients (Fig. 4a and Additional file **8**)  Additional file 8: Table S7. IDASeq analysis
Genes (11): ENPP2, SUCLG1, FLRT3, COMT, FIBIN, AASS, PCDHA6, SLC15A1, TGFBR3, ZNF91, PTK2B

Column: 12920_2019_586_MOESM8_ESM.xlsx-gene_by_patient-Unnamed_379
Caption: different sizes of differentially expressed genes for different patients (Fig. 4a and Additional file **8**)  Additional file 8: Table S7. IDASeq analysis
Genes (10): ZNF626, DNAH6, PAQR5, SLC39A11, APOL1, SGCE, NAV3, PDE4D, CLEC2D, ANKRD10

Column: 12920_2019_586_MOESM8_ESM.xlsx-gene_by_patient-Unnamed_380
Caption: different sizes of differentially expressed genes for different patients (Fig. 4a and Additional file **8**)  Additional file 8: Table S7. IDASeq analysis
Genes (11): SLC13A5, APOE, BCL2, VPS37B, DPEP1, PRICKLE1, TMPRSS2, SCN1B, CD84, HAO1, POU6F2

Column: 12920_2019_586_MOESM8_ESM.xlsx-gene_by_patient-Unnamed_381
Caption: different sizes of differentially expressed genes for different patients (Fig. 4a and Additional file **8**)  Additional file 8: Table S7. IDASeq analysis
Genes (10): TAFA5, ANKLE2, UFM1, B4GALNT2, TTBK2, GOLGA7B, CNGA1, ANO10, CORO1A, PRELP

Column: 12920_2019_586_MOESM8_ESM.xlsx-gene_by_patient-Unnamed_382
Caption: different sizes of differentially expressed genes for different patients (Fig. 4a and Additional file **8**)  Additional file 8: Table S7. IDASeq analysis
Genes (10): MFGE8, ALG10, MAPKAPK2, CYB561, SCG5, AQP9, CBX2, AXL, CPQ, RGN

Column: 12920_2019_586_MOESM8_ESM.xlsx-gene_by_patient-Unnamed_383
Caption: different sizes of differentially expressed genes for different patients (Fig. 4a and Additional file **8**)  Additional file 8: Table S7. IDASeq analysis
Genes (11): SAMSN1, TCEA3, MRPL36, OGFRL1, IGFBP5, ACP5, PZP, DDR1, ZNF181, HOXA5, LRRIQ1

Column: 12920_2019_586_MOESM8_ESM.xlsx-gene_by_patient-Unnamed_384
Caption: different sizes of differentially expressed genes for different patients (Fig. 4a and Additional file **8**)  Additional file 8: Table S7. IDASeq analysis
Genes (11): ANKRD46, ETNK2, PDGFD, CYBA, PEAR1, RBBP8NL, SELENOW, MYBL2, MYH11, SULT2A1, CCNG1

Column: 12920_2019_586_MOESM8_ESM.xlsx-gene_by_patient-Unnamed_385
Caption: different sizes of differentially expressed genes for different patients (Fig. 4a and Additional file **8**)  Additional file 8: Table S7. IDASeq analysis
Genes (11): SAMD12, SLC22A1, DSG2, DCHS1, TSPAN33, UGT2B7, PIM1, NR2F1, HLF, INHBB, ANTXR2

Column: 12920_2019_586_MOESM8_ESM.xlsx-gene_by_patient-Unnamed_386
Caption: different sizes of differentially expressed genes for different patients (Fig. 4a and Additional file **8**)  Additional file 8: Table S7. IDASeq analysis
Genes (11): MYLK, TLR2, THEM6, RIMS1, BGN, IL6R, NDUFAF1, ID1, SEMA5A, COG3, BHLHE22

Column: 12920_2019_586_MOESM8_ESM.xlsx-gene_by_patient-Unnamed_387
Caption: different sizes of differentially expressed genes for different patients (Fig. 4a and Additional file **8**)  Additional file 8: Table S7. IDASeq analysis
Genes (10): UBASH3B, C1orf116, PRODH2, FGFR1, CSRP1, AMDHD1, CCN1, HAO1, G6PD, PDZRN4

Column: 12920_2019_586_MOESM8_ESM.xlsx-gene_by_patient-Unnamed_388
Caption: different sizes of differentially expressed genes for different patients (Fig. 4a and Additional file **8**)  Additional file 8: Table S7. IDASeq analysis
Genes (9): IDO1, TMEM109, DCXR, PPARGC1A, SH2D3A, HAND2, COQ10A, ARHGAP26, IER3

Column: 12920_2019_586_MOESM8_ESM.xlsx-gene_by_patient-Unnamed_389
Caption: different sizes of differentially expressed genes for different patients (Fig. 4a and Additional file **8**)  Additional file 8: Table S7. IDASeq analysis
Genes (11): BICDL1, CYP4F12, CYB5A, SLC25A36, NAV2, COL1A1, NT5E, CD96, SCN11A, CCR1, SPRY2

Column: 12920_2019_586_MOESM8_ESM.xlsx-gene_by_patient-Unnamed_390
Caption: different sizes of differentially expressed genes for different patients (Fig. 4a and Additional file **8**)  Additional file 8: Table S7. IDASeq analysis
Genes (10): ARL4C, CCL28, PLCD4, LMNB2, RNF187, FAM43A, CFHR3, LMTK3, SNAI2, COTL1

Column: 12920_2019_586_MOESM8_ESM.xlsx-gene_by_patient-Unnamed_391
Caption: different sizes of differentially expressed genes for different patients (Fig. 4a and Additional file **8**)  Additional file 8: Table S7. IDASeq analysis
Genes (10): SNX22, PCDHGA3, DIAPH3, RIDA, CES1, MICAL2, ASB1, CHI3L1, GASK1A, SLC22A1

Column: 12920_2019_586_MOESM8_ESM.xlsx-gene_by_patient-Unnamed_392
Caption: different sizes of differentially expressed genes for different patients (Fig. 4a and Additional file **8**)  Additional file 8: Table S7. IDASeq analysis
Genes (11): SLC51B, NRIP3, TMEM184A, SYT12, CXCL12, MACROH2A2, INTU, COQ8A, BEX2, C1QTNF7, GSTP1

Column: 12920_2019_586_MOESM8_ESM.xlsx-gene_by_patient-Unnamed_393
Caption: different sizes of differentially expressed genes for different patients (Fig. 4a and Additional file **8**)  Additional file 8: Table S7. IDASeq analysis
Genes (11): RAMP1, POU6F2, TENM2, MARVELD1, C11orf96, GAS2L3, NR1I3, ANP32B, CHST3, ITGA11, TCIM

Column: 12920_2019_586_MOESM8_ESM.xlsx-gene_by_patient-Unnamed_394
Caption: different sizes of differentially expressed genes for different patients (Fig. 4a and Additional file **8**)  Additional file 8: Table S7. IDASeq analysis
Genes (11): RAD17, BCL2, RHEB, G6PC3, IER2, TSPAN15, TRIM16, LY96, LCP2, TNFAIP8, CYP2A6

Column: 12920_2019_586_MOESM8_ESM.xlsx-gene_by_patient-Unnamed_395
Caption: different sizes of differentially expressed genes for different patients (Fig. 4a and Additional file **8**)  Additional file 8: Table S7. IDASeq analysis
Genes (11): MX2, MIDN, NPM2, ABAT, OAS2, MAFK, UPF3A, PHLDB1, SELENOP, SLC2A4, HGF

Column: 12920_2019_586_MOESM8_ESM.xlsx-gene_by_patient-Unnamed_396
Caption: different sizes of differentially expressed genes for different patients (Fig. 4a and Additional file **8**)  Additional file 8: Table S7. IDASeq analysis
Genes (11): PROM1, TUB, ENO3, MAP7D2, AMPD3, CHST3, ZNF816, ZNF292, TBCEL, ACMSD, GPR35

Column: 12920_2019_586_MOESM8_ESM.xlsx-gene_by_patient-Unnamed_397
Caption: different sizes of differentially expressed genes for different patients (Fig. 4a and Additional file **8**)  Additional file 8: Table S7. IDASeq analysis
Genes (11): SLA, SMAD5, ITGB8, ZFPM2, SLC4A4, ST6GALNAC6, G6PD, PTPRB, SPINK1, TIPE3, MAF

Column: 12920_2019_586_MOESM8_ESM.xlsx-gene_by_patient-Unnamed_398
Caption: different sizes of differentially expressed genes for different patients (Fig. 4a and Additional file **8**)  Additional file 8: Table S7. IDASeq analysis
Genes (11): MGST1, CCDC102B, AMIGO2, WDR72, CNTN3, GRHL2, HPX, KIRREL1, NPM2, PGM5, CLDN18

Column: 12920_2019_586_MOESM8_ESM.xlsx-gene_by_patient-Unnamed_399
Caption: different sizes of differentially expressed genes for different patients (Fig. 4a and Additional file **8**)  Additional file 8: Table S7. IDASeq analysis
Genes (10): CPVL, SPATA18, EPB41L3, FECH, ANKRD36C, KLF7, SUSD2, APC, POTEF, CBS

Column: 12920_2019_586_MOESM8_ESM.xlsx-gene_by_patient-Unnamed_400
Caption: different sizes of differentially expressed genes for different patients (Fig. 4a and Additional file **8**)  Additional file 8: Table S7. IDASeq analysis
Genes (11): ELAPOR2, PDLIM1, FRAS1, DPH6, SYK, NR1I2, SORBS1, RYR2, PRKD1, EIF4E3, ZDHHC13

Column: 12920_2019_586_MOESM8_ESM.xlsx-gene_by_patient-Unnamed_401
Caption: different sizes of differentially expressed genes for different patients (Fig. 4a and Additional file **8**)  Additional file 8: Table S7. IDASeq analysis
Genes (11): TSPAN8, PAPLN, FPGT, PFKM, GPX1, ANGPT2, TNS1, ZFP82, WIPF1, IGDCC4, HCN3

Column: 12920_2019_586_MOESM8_ESM.xlsx-gene_by_patient-Unnamed_402
Caption: different sizes of differentially expressed genes for different patients (Fig. 4a and Additional file **8**)  Additional file 8: Table S7. IDASeq analysis
Genes (11): DEPTOR, TYRO3, COL5A3, CPB2, DENND2D, AMOTL1, COL15A1, MMD, KLF4, CLDN11, DCAF8L1

Column: 12920_2019_586_MOESM8_ESM.xlsx-gene_by_patient-Unnamed_403
Caption: different sizes of differentially expressed genes for different patients (Fig. 4a and Additional file **8**)  Additional file 8: Table S7. IDASeq analysis
Genes (11): SUGCT, DTX1, PLXNC1, S100A4, NOP14, ONECUT1, TDO2, ARHGEF17, MATN3, CSF1R, CITED2

Column: 12920_2019_586_MOESM8_ESM.xlsx-gene_by_patient-Unnamed_404
Caption: different sizes of differentially expressed genes for different patients (Fig. 4a and Additional file **8**)  Additional file 8: Table S7. IDASeq analysis
Genes (11): EPHA10, VSIG4, S100A11, P3H3, CDH1, ARL4D, CR1, POLR1D, LPIN1, CLDN23, CBLN1

Column: 12920_2019_586_MOESM8_ESM.xlsx-gene_by_patient-Unnamed_405
Caption: different sizes of differentially expressed genes for different patients (Fig. 4a and Additional file **8**)  Additional file 8: Table S7. IDASeq analysis
Genes (11): MAGEB1, MKI67, SCRN1, TACSTD2, RIMKLB, FLNA, FOXP1, IL18, H2AJ, PLD1, HSPB8

Column: 12920_2019_586_MOESM8_ESM.xlsx-gene_by_patient-Unnamed_406
Caption: different sizes of differentially expressed genes for different patients (Fig. 4a and Additional file **8**)  Additional file 8: Table S7. IDASeq analysis
Genes (10): APOBEC3B, SPX, SPTB, GSDME, SERPINE2, CMKLR1, APOC1, ATP2A3, WIPF1, PLEK2

Column: 12920_2019_586_MOESM8_ESM.xlsx-gene_by_patient-Unnamed_407
Caption: different sizes of differentially expressed genes for different patients (Fig. 4a and Additional file **8**)  Additional file 8: Table S7. IDASeq analysis
Genes (11): FBXO2, OTX1, RHOF, CD53, MUC16, RIPOR2, MS4A1, SERPINA10, CARD19, ADGRG5, XDH

Column: 12920_2019_586_MOESM8_ESM.xlsx-gene_by_patient-Unnamed_408
Caption: different sizes of differentially expressed genes for different patients (Fig. 4a and Additional file **8**)  Additional file 8: Table S7. IDASeq analysis
Genes (11): ATP10D, SLC19A3, GAS6, ADGRE2, COL10A1, RIMKLA, SERPINA5, IKBKB, NLRP7, EVPL, TLE4

Column: 12920_2019_586_MOESM8_ESM.xlsx-gene_by_patient-Unnamed_409
Caption: different sizes of differentially expressed genes for different patients (Fig. 4a and Additional file **8**)  Additional file 8: Table S7. IDASeq analysis
Genes (11): ORAI3, SPARC, SERPINB9, ITPR3, C7, DGKB, IVD, SGK1, ST6GALNAC4, POC1B, GPRC5A

Column: 12920_2019_586_MOESM8_ESM.xlsx-gene_by_patient-Unnamed_410
Caption: different sizes of differentially expressed genes for different patients (Fig. 4a and Additional file **8**)  Additional file 8: Table S7. IDASeq analysis
Genes (11): CYP2C9, MUC5B, ZXDB, GCNT1, TLR7, POU2AF3, DEFB1, TLR4, SPATA21, COLEC10, DLGAP1

Column: 12920_2019_586_MOESM8_ESM.xlsx-gene_by_patient-Unnamed_411
Caption: different sizes of differentially expressed genes for different patients (Fig. 4a and Additional file **8**)  Additional file 8: Table S7. IDASeq analysis
Genes (11): CFHR3, SULT1C4, NLRP1, SORCS2, GPX2, ATP2B2, INPP4B, SLC30A10, ASIC4, GRAMD1C, QSOX1

Column: 12920_2019_586_MOESM8_ESM.xlsx-gene_by_patient-Unnamed_412
Caption: different sizes of differentially expressed genes for different patients (Fig. 4a and Additional file **8**)  Additional file 8: Table S7. IDASeq analysis
Genes (11): ARAP3, PINK1, IP6K3, ANXA9, OLR1, TNFRSF11A, PLAGL1, RBP4, EFNA5, ATG2A, ABCA10

Column: 12920_2019_586_MOESM8_ESM.xlsx-gene_by_patient-Unnamed_413
Caption: different sizes of differentially expressed genes for different patients (Fig. 4a and Additional file **8**)  Additional file 8: Table S7. IDASeq analysis
Genes (10): ARMC9, PRG4, PLCB2, PGR, ECI2, PLPP4, ITGB4, TLR1, SERPINC1, SLC66A2

Column: 12920_2019_586_MOESM8_ESM.xlsx-gene_by_patient-Unnamed_414
Caption: different sizes of differentially expressed genes for different patients (Fig. 4a and Additional file **8**)  Additional file 8: Table S7. IDASeq analysis
Genes (11): ZNF608, DAPP1, MS4A1, CTR9, CD5L, MED4, CRP, C4BPA, NRG2, GPCPD1, HS6ST2

Column: 12920_2019_586_MOESM8_ESM.xlsx-gene_by_patient-Unnamed_415
Caption: different sizes of differentially expressed genes for different patients (Fig. 4a and Additional file **8**)  Additional file 8: Table S7. IDASeq analysis
Genes (11): MATN2, MAP9, KCNJ5, NTN4, SOWAHB, ECM2, TGFB2, UNC93B1, APCS, CA4, NIPAL2

Column: 12920_2019_586_MOESM8_ESM.xlsx-gene_by_patient-Unnamed_416
Caption: different sizes of differentially expressed genes for different patients (Fig. 4a and Additional file **8**)  Additional file 8: Table S7. IDASeq analysis
Genes (11): DUOX2, COL6A2, C4BPB, AHSG, LYRM1, ABHD13, KATNIP, CYP4A11, CALCRL, PLEKHG1, CORO1A

Column: 12920_2019_586_MOESM8_ESM.xlsx-gene_by_patient-Unnamed_417
Caption: different sizes of differentially expressed genes for different patients (Fig. 4a and Additional file **8**)  Additional file 8: Table S7. IDASeq analysis
Genes (11): PAIP2B, EHHADH, TLR8, NYNRIN, TMEM51, ARL4C, DUSP5, TRIM23, TNFRSF12A, PCDHGB6, ADGRL3

Column: 12920_2019_586_MOESM8_ESM.xlsx-gene_by_patient-Unnamed_418
Caption: different sizes of differentially expressed genes for different patients (Fig. 4a and Additional file **8**)  Additional file 8: Table S7. IDASeq analysis
Genes (11): ALDOC, CDC42SE2, MYO16, SLCO5A1, NTM, SEC11C, CD44, MPZ, RFTN1, CHCHD10, ANO3

Column: 12920_2019_586_MOESM8_ESM.xlsx-gene_by_patient-Unnamed_419
Caption: different sizes of differentially expressed genes for different patients (Fig. 4a and Additional file **8**)  Additional file 8: Table S7. IDASeq analysis
Genes (11): MS4A6A, SLC22A10, UNC5CL, ANXA10, C16orf89, SSTR5, PLEKHB2, ARSL, UBE2QL1, SRPX, CXCL3

Column: 12920_2019_586_MOESM8_ESM.xlsx-gene_by_patient-Unnamed_420
Caption: different sizes of differentially expressed genes for different patients (Fig. 4a and Additional file **8**)  Additional file 8: Table S7. IDASeq analysis
Genes (11): NRCAM, SERPINA10, LAT2, LRATD2, PSMG4, AEBP1, AMOTL2, IGSF6, COL5A2, APOH, WWTR1

Column: 12920_2019_586_MOESM8_ESM.xlsx-gene_by_patient-Unnamed_421
Caption: different sizes of differentially expressed genes for different patients (Fig. 4a and Additional file **8**)  Additional file 8: Table S7. IDASeq analysis
Genes (11): AHSG, CRHBP, DMBT1, FBXO44, FDX1, HEYL, CDC42EP5, SERPINH1, H1-3, ADAP2, HK1

Column: 12920_2019_586_MOESM8_ESM.xlsx-gene_by_patient-Unnamed_422
Caption: different sizes of differentially expressed genes for different patients (Fig. 4a and Additional file **8**)  Additional file 8: Table S7. IDASeq analysis
Genes (11): ITPKB, MCC, CFB, DAPK2, MYO10, FBN3, ATP8A1, CTDSPL, LRP4, MAPK7, F2

Column: 12920_2019_586_MOESM8_ESM.xlsx-gene_by_patient-Unnamed_423
Caption: different sizes of differentially expressed genes for different patients (Fig. 4a and Additional file **8**)  Additional file 8: Table S7. IDASeq analysis
Genes (11): CD8A, TEX15, PCDHAC1, PRTG, ADAMTS3, ATP6V0E1, MAP2K2, ADH1B, SLC5A5, ART4, RETREG1

Column: 12920_2019_586_MOESM8_ESM.xlsx-gene_by_patient-Unnamed_424
Caption: different sizes of differentially expressed genes for different patients (Fig. 4a and Additional file **8**)  Additional file 8: Table S7. IDASeq analysis
Genes (11): SIM1, MMP14, CLEC11A, CYP2E1, MICAL1, IFI44, WDR90, HUNK, COL16A1, CLEC14A, ADM2

Column: 12920_2019_586_MOESM8_ESM.xlsx-gene_by_patient-Unnamed_425
Caption: different sizes of differentially expressed genes for different patients (Fig. 4a and Additional file **8**)  Additional file 8: Table S7. IDASeq analysis
Genes (11): LGALS9, ADGRF5, CCDC68, FARP1, DPEP1, CDHR2, RHBG, PLIN4, MOB1B, REXO2, HOXA7

Column: 12920_2019_586_MOESM8_ESM.xlsx-gene_by_patient-Unnamed_426
Caption: different sizes of differentially expressed genes for different patients (Fig. 4a and Additional file **8**)  Additional file 8: Table S7. IDASeq analysis
Genes (11): CCDC68, CD14, GPRIN2, MCC, ST8SIA4, ANKRD1, ABTB2, MCF2L, TPSB2, VNN1, SYTL5

Column: 12920_2019_586_MOESM8_ESM.xlsx-gene_by_patient-Unnamed_427
Caption: different sizes of differentially expressed genes for different patients (Fig. 4a and Additional file **8**)  Additional file 8: Table S7. IDASeq analysis
Genes (11): CLIP2, FXYD2, CRABP2, ACAT2, MSRB3, CCL2, BAIAP2L1, LYRM7, DNM2, ZNF675, ATP2A3

Column: 12920_2019_586_MOESM8_ESM.xlsx-gene_by_patient-Unnamed_428
Caption: different sizes of differentially expressed genes for different patients (Fig. 4a and Additional file **8**)  Additional file 8: Table S7. IDASeq analysis
Genes (11): KLHDC8B, ANKH, SLC16A4, NTM, ZNF519, ITGA2, IGFBP2, SSUH2, C19orf12, MTSS1, FNDC5

Column: 12920_2019_586_MOESM8_ESM.xlsx-gene_by_patient-Unnamed_429
Caption: different sizes of differentially expressed genes for different patients (Fig. 4a and Additional file **8**)  Additional file 8: Table S7. IDASeq analysis
Genes (11): GDF15, DAPK3, NACC1, ALPK1, B4GALNT2, AMOTL1, ARHGAP31, VASP, MPZ, DOK6, TMEM139

Column: 12920_2019_586_MOESM8_ESM.xlsx-gene_by_patient-Unnamed_430
Caption: different sizes of differentially expressed genes for different patients (Fig. 4a and Additional file **8**)  Additional file 8: Table S7. IDASeq analysis
Genes (10): NID2, CEP85, PAK5, SFRP1, PLEKHO1, DMGDH, LIFR, ATP2B2, ASPA, TCF24

Column: 12920_2019_586_MOESM8_ESM.xlsx-gene_by_patient-Unnamed_431
Caption: different sizes of differentially expressed genes for different patients (Fig. 4a and Additional file **8**)  Additional file 8: Table S7. IDASeq analysis
Genes (10): RERGL, TLDC2, SYT13, SLC7A8, HOPX, SLC16A12, HHIPL2, SPSB1, GRID2, TUSC3

Column: 12920_2019_586_MOESM8_ESM.xlsx-gene_by_patient-Unnamed_432
Caption: different sizes of differentially expressed genes for different patients (Fig. 4a and Additional file **8**)  Additional file 8: Table S7. IDASeq analysis
Genes (11): ATP8A1, TSPAN8, TFDP1, ADH1A, COL1A1, ITIH4, APOC2, ITGA9, PDE4B, GALC, AJM1

Column: 12920_2019_586_MOESM8_ESM.xlsx-gene_by_patient-Unnamed_433
Caption: different sizes of differentially expressed genes for different patients (Fig. 4a and Additional file **8**)  Additional file 8: Table S7. IDASeq analysis
Genes (11): CRYL1, KIAA0753, GPR35, TPM4, DCLK1, GMNC, KCTD12, NAGS, AFAP1L1, GRAMD2B, LECT2

Column: 12920_2019_586_MOESM8_ESM.xlsx-gene_by_patient-Unnamed_434
Caption: different sizes of differentially expressed genes for different patients (Fig. 4a and Additional file **8**)  Additional file 8: Table S7. IDASeq analysis
Genes (10): ZDHHC11B, PFKP, ABCA6, ATP2A3, ARHGAP44, RALYL, PYGO1, ACSM2A, DSC3, TRIP6

Column: 12920_2019_586_MOESM8_ESM.xlsx-gene_by_patient-Unnamed_435
Caption: different sizes of differentially expressed genes for different patients (Fig. 4a and Additional file **8**)  Additional file 8: Table S7. IDASeq analysis
Genes (11): TLR2, SYNPO2, HOXB3, SLC2A2, TCTN2, DDIT4, B3GALT6, C1QTNF1, CHST11, MMP16, TMEM171
